Gene lists read by software from the paper's tables and supplementary files (Rummagene). Names were converted to human gene symbols, whatever the organism studied; row order is not kept.

Genes (5): ADCY5, ATP1A3, NACC1, PRRT2, SLC16A2
Column: jcm-14-05925.nxml-Table_4-Gene_Condition

Genes (36): ADCY5, ANO3, ATP1A3, CACNA1A, CHRNA4, ECHS1, FARS2, FGF14, FOXG1, GLDC, GNAO1, HIBCH, KCNA1, KCNJ10, KCNMA1, KCNQ2, LMX1B, MECP2, NAA15, NACC1, NALCN, NGLY1, PDE2A, PDHA1, PIGN, PNKD, PRRT2, RHOBTB2, SCN2A, SCN8A, SLC16A2, SLC26A4, SLC2A1, SYNGAP1, TBC1D24, TMEM151A
Column: jcm-14-05925.nxml-Table_5-Unnamed_0

Paper: PMC12429478
